Paper: PMC12717323
Source: Rummagene, which extracts columns of genes from supplementary tables. Genes are given as human symbols even where the study used another organism, and not in the table's order.

Column: 262_2025_4249_MOESM1_ESM.docx-0-Gene
Genes (9): ADRB1 ADRB2 ADRB3 C2 C3 C5 CD274 CFH GAPDH
